Paper: PMC13638449
Source: Rummagene, which extracts columns of genes from supplementary tables. Genes are given as human symbols even where the study used another organism, and not in the table's order.

Column: 41390_2025_4602_MOESM1_ESM.pdf-0-Unnamed_0; 41390_2025_4602_MOESM1_ESM.pdf-1-Cytokines
Genes (5): IL10 IL2 IL4 IL6 TNF
